Paper: PMC11253284
Gene lists read by software from the paper's tables and supplementary files (Rummagene). Names were converted to human gene symbols, whatever the organism studied; row order is not kept.

Column: mmc1.docx-0-Gene
Genes (13): ARAF BRAF ERBB3 FCGBP KIT KRAS MAP2K1 MSH6 MYC NOTCH2 NRAS PIK3CA RUNX1
